Paper: PMC5966356
Gene lists read by software from the paper's tables and supplementary files (Rummagene). Names were converted to human gene symbols, whatever the organism studied; row order is not kept.

Column: 13238_2017_497_MOESM1_ESM.docx-1-Gene_name
Caption: Supplementary material 1 (DOCX 2446 kb)
Genes (5): CCND1 GAPDH KAT5 RNASEH2C SRSF3
